Paper: PMC6315108
Source: Rummagene, which extracts columns of genes from supplementary tables. Genes are given as human symbols even where the study used another organism, and not in the table's order.

Column: mmc2.xlsx-Proteins-Gene_ID
Caption: by tandem mass tagging. The full results and differentially enriched proteins are provided in **Table S1**  Table S1. Raw Data from Mass Spectrometry Analysis of LYNA/LYNB Co-immunoprecipitation, Related to Figure 6List of proteins differentially interacting with LYNA versus LYNB and gene ontogeny bioprocess annotation by DAVID of 21 proteins differentially interacting with LYNA (.xls)
Genes (248): ACTC1, ACTG1, ADRM1, AHNAK, AKAP13, ALB, ALDOC, ANKRD54, ANXA2, AP2A1, ARF4, ARHGEF28, ATP1A1, ATP1B1, ATP5F1A, ATXN2L, BAHD1, BPTF, BTBD10, C1QBP, CALR, CAPRIN1, CCN1, CCNT1, CD84, CDC37, CDK9, CLIC4, CLTC, COL1A2, CRYZL1, CSTB, DARS1, DCD, DDB1, DEK, DGKK, DNTTIP1, DSG2, EEF1A1, EEF1G, EGFR, EIF4B, ENTPD6, EPRS1, FAM186B, FAR1, FDPS, FHL2, FHL3, FLNA, FLNB, FLNC, FN1, FUS, G3BP1, GAPDH, GMPS, GRN, GTF2I, H1-2, H1-4, H2BC18, HDAC1, HERC2, HEXIM1, HMGB1, HMGN2, HNRNPH1, HNRNPK, HNRNPR, HNRNPU, HRG, HSD17B12, HSD17B4, HSP90AA1, HSP90AB1, HSPA5, HSPA8, HSPA9, HSPD1, HSPE1, IL3, IL6, ITPR3, ITPRID2, JAK1, KARS1, KCTD20, KPNA2, KRT1, KRT10, KRT14, KRT2, KRT5, KRT7, KRT9, LARP7, LASP1, LDHB, LGALS1, LIG3, LIMA1, LMNA, LMNB1, LPCAT1, LPXN, LRRC59, LRRN1, LYN, MATCAP2, MEPCE, MIDEAS, MPRIP, MRM1, MSN, MT1G, MYH3, MYH9, MYL6, NADK, NAP1L1, NDRG3, NHLRC2, NPM1, NT5C, NT5E, NUCLEOLIN, NUDCD3, NUFIP2, P4HB, PABPC1, PABPC4, PARP1, PCBP4, PCM1, PCMT1, PCMTD2, PDIA3, PDIA6, PFN1, PHF10, PKM, PLEC, PNKP, PPIA, PPIB, PRDX1, PRDX2, PRKDC, RARS1, RBM19, REST, RPL10A, RPL11, RPL13, RPL14, RPL15, RPL18A, RPL19, RPL21, RPL23, RPL23A, RPL26, RPL27, RPL28, RPL29, RPL3, RPL30, RPL31, RPL35, RPL35A, RPL36A, RPL37A, RPL38, RPL4, RPL6, RPL7, RPL7A, RPL8, RPLP0, RPLP2, RPS10, RPS11, RPS12, RPS13, RPS16, RPS18, RPS19, RPS2, RPS20, RPS23, RPS24, RPS25, RPS27A, RPS3, RPS3A, RPS4X, RPS6, RPS7, RPS8, RPS9, RRBP1, RTN4, S100A10, S100A6, SLC25A24, SLC25A3, SLC25A5, SLC25A6, SLC2A1, SLK, SMC2, SNX3, SRP14, SRRM1, STAT3, STOM, SUB1, TCOF1, TGFBR2, TGM2, TMPRSS13, TNS1, TRIM21, TSR1, TUBA1B, TUBA1C, TUBB, TUBB4B, TUBG1, TUBGCP2, TUBGCP3, TXN, UGCG, UQCRC2, UQCRHL, USP10, USP25, VDAC2, VIM, XPNPEP3, XPO1, YBX1, YWHAQ, ZKSCAN1, ZNRD2, ZYX

Column: mmc2.xlsx-Differential_interactors-Unnamed_1
Genes (22): ACTC1, ACTG1, ATP1A1, CHCHD3, EGFR, GCN1, HERC2, HSPD1, IL3, JAK1, KRT5, LIMA1, LMNB1, LPXN, LYN, MYH3, PCBP4, RPS6, S100A6, SMC2, TNS1, TUBA1B

Column: mmc2.xlsx-GO_Bioprocess_Annotation-ID
Genes (20): ACTC1, ACTG1, ATP1A1, CHCHD3, EGFR, GCN1, HERC2, HSPD1, IL3, JAK1, KRT5, LIMA1, LPXN, MYH3, PCBP4, RPS6, S100A6, SMC2, TNS1, TUBA1B

Column: mmc3.xlsx-spliceosomeGeneList-Official_Gene_Symbol
Caption: N-terminal region of LYNA, and the expression levels of 270 splicing regulators (the spliceosome) (**Table S2**)  Table S2. List of Genes in Spliceosome, Related to Figure 6
Genes (244): ACIN1, AGO2, ALYREF, AQR, ASCL1, ASH2L, BCAS2, BMI1, BRD4, BUB3, CARM1, CBX3, CCAR1, CD2BP2, CDC40, CDC5L, CDK10, CDK12, CFAP20, CHD1, CHERP, CIRBP, CPSF6, CRNKL1, CTCF, CTNNBL1, CWC15, CWC27, DBR1, DDX10, DDX11, DDX17, DDX23, DDX24, DDX28, DDX31, DDX3X, DDX41, DDX46, DDX5, DDX52, DEK, DHX15, DHX16, DHX30, DHX32, DHX33, DHX35, DHX38, DHX57, DHX8, DHX9, DICER1, DIS3, DIS3L, DNAJC8, DNMT1, EED, EFTUD2, EHMT2, EIF4A3, ELAVL1, EP300, ESRP1, ESRP2, ESS2, EWSR1, EXOSC4, EZH2, FAM32A, FAM50A, FAM50B, FRG1, FUBP3, FUS, HDAC1, HDAC2, HDAC3, HDAC4, HDAC6, HMGA1, HNRNPA0, HNRNPA1, HNRNPA2B1, HNRNPA3, HNRNPC, HNRNPD, HNRNPF, HNRNPH1, HNRNPH2, HNRNPH3, HNRNPK, HNRNPL, HNRNPR, HNRNPU, HSPA1A, HSPA5, HSPA8, HTATSF1, IK, ILF2, ILF3, KAT2A, KAT2B, KAT5, KDM1A, KDM4B, KHDRBS1, KIN, LENG1, LSM2, LSM3, LSM4, LSM6, LSM7, LUC7L3, MAGOH, MATR3, MBD2, MECP2, MFAP1, MORF4L1, MOV10, MTREX, NAB2, NCBP1, NCBP2, NONO, NOSIP, NSRP1, NUDT21, PABPC1, PABPN1, PHC1, PHC2, PLRG1, PPIE, PPIG, PPIH, PPIL1, PPIL2, PPIL3, PPM1G, PQBP1, PRMT5, PRP4K, PRPF18, PRPF19, PRPF3, PRPF31, PRPF4, PRPF40A, PRPF8, PTBP1, PUF60, RALY, RBM10, RBM15, RBM17, RBM22, RBM25, RBM39, RBM5, RBM6, RBM8A, RNPS1, RPS6KA5, SART1, SETD1A, SETD2, SF1, SF3A1, SF3A2, SF3A3, SF3B1, SF3B2, SF3B3, SF3B4, SFPQ, SIRT1, SLU7, SMARCA2, SMARCA4, SMNDC1, SMU1, SNRNP200, SNRNP27, SNRNP40, SNRNP70, SNRPA, SNRPA1, SNRPB, SNRPB2, SNRPC, SNRPD1, SNRPD2, SNRPD3, SNRPE, SNRPF, SNRPG, SNU13, SNW1, SPEN, SRPK2, SRRM1, SRRM2, SRRT, SRSF1, SRSF10, SRSF11, SRSF2, SRSF3, SRSF4, SRSF5, SRSF6, SRSF7, SRSF9, SUV39H1, SYNCRIP, TAF15, TCERG1, TDRD9, TET1, TFIP11, THOC1, THOC2, THOC3, THOC7, THRAP3, TIA1, TIAL1, TXNL4A, U2AF1, U2AF2, U2SURP, USP39, WBP11, WBP4, WDR83, WTAP, XAB2, YBX1, YBX3, ZNF207
